Source: Rummagene, which extracts columns of genes from supplementary tables. Genes are given as human symbols even where the study used another organism, and not in the table's order.

Genes (10): ATM, BRCA1, BRCA2, CHEK2, MLH1, PALB2, PMS2, RAD51C, RAD51D, TP53
Column: main.nxml-Table_2-Gene; mmc1.xlsx-Suppl_Table_4-Unnamed_1; mmc1.xlsx-Suppl_Table_5-Supplementary_Table_5_Detailed_clinical_characteristics_of_patient_carrying_germline_pathogenic_likely_pathogenic_variants; mmc1.xlsx-Suppl_Table_8-Supplementary_Table_8_Patients_with_pathogenic_or_likely_pathogenic_variants_and_comparison_between_cohorts_and_gnomAD_using_Fisher_s_Exact_Probability_Test

Paper: PMC12166715
